Gene lists read by software from the paper's tables and supplementary files (Rummagene). Names were converted to human gene symbols, whatever the organism studied; row order is not kept.

Genes (11): ATG10, ATG12, ATG16L1, ATG4A, ATG4B, ATG5, ATG7, ATG9B, BECN1, MAP1LC3A, MAP1LC3B
Column: 41419_2019_Article_1739.nxml--Gene
Caption: ATG10ATG12ATG16L1ATG4AATG4BATG5ATG7ATG9BMAP1LC3AMAP1LC3BBECN1

Paper: PMC6614358
